Source: Rummagene, which extracts columns of genes from supplementary tables. Genes are given as human symbols even where the study used another organism, and not in the table's order.

Genes (11): CR1, HTT, TREM2, BIN1, CLU, PSEN2, PSEN1, ABCA7, EPHA1, MTR, CD2AP
Column: main.nxml--Disease
Caption: related to ND in a better way. Genes mentioned above are briefly summarized in **Table 1**  Genes which are related to various NDs are listed in the following tableADPSEN1PSEN2ApoEABCA7CLUCR1EPHA1TREM2BIN1CD2APPICLAMPDMSALSHD

Paper: PMC8663985
